Gene lists read by software from the paper's tables and supplementary files (Rummagene). Names were converted to human gene symbols, whatever the organism studied; row order is not kept.

Genes (157): SUCLG1 ENO3 ALDH3A1 GCDH CRAT YWHAH VNN1 RETSAT ACSL5 SDHA HSPH1 UROS ME1 ECI1 ECI2 CPT2 TP53INP2 ETFDH PRDX6 PTS CYP4A11 ACADVL ACO2 H2AZ1 FABP1 SUCLG2 SMS PTPRG CRYZ ACSL4 ECH1 DLD GPD2 SERINC1 SDHC RAP1GDS1 TDO2 HSP90AA1 ACOT2 ACAA1 AQP7 HAO2 CBR1 ACSS1 NTHL1 EPHX1 ACADL PSME1 ADH7 ADIPOR2 GLUL ECHS1 ERP29 METAP1 ACADS MDH1 KMT5A PCBD1 GSTZ1 DHCR24 CYP4A22 HSD17B7 REEP6 D2HGDH HSD17B4 SLC22A5 OSTC NCAPH2 GAPDHS BCKDHB RDH11 MIX23 LGALS1 ODC1 S100A10 CIDEA CA4 ACADM PDHB GABARAPL1 HMGCS1 FH LDHA ACSM3 HPGD MIF UGDH ELOVL5 MAOA ADSL AOC3 ACOT8 BPHL CEL INMT ALDH1A1 AADAT PPARA MDH2 HSD17B11 ALDOA CD36 RDH16 CPOX HSD17B10 ALDH3A2 MLYCD CA2 IDH1 ENO2 ALDH9A1 CD1D NBN ACSL1 ACAT2 CA6 BLVRA UROD IL4I1 UBE2L6 FABP2 ACAA2 APEX1 IDH3G MGLL DLST FASN SUCLA2 ACOX1 FMO1 LTC4S IDH3B G0S2 HMGCS2 GRHPR BMPR1B HMGCL NSDHL AUH HADH CYP1A1 CPT1A HSDL2 ALAD EHHADH GAD2 HADHB MCEE HIBCH SDHD PDHA1 CBR3 GPD1 IDI1 ADH1C HCCS DECR1
Column: Table_1.xlsx-Sheet1-HALLMARK_FATTY_ACID_METABOLISM

Genes (742): SYNJ2 MED18 MTMR9 LRP2 HADHA VAC14 MBOAT1 PIP5K1B UGT8 CYP2E1 DGAT2L6 APOA5 ABCA1 CSNK1G2 SREBF1 VDR ACER2 SRD5A3 MCEE MTMR3 PCYT2 CD36 FA2H IDI2 CYP11A1 AGPAT3 PSAP TPTE MTMR4 STARD7 PRKD3 PPT1 SYNJ1 PTGR1 ARSH MTMR10 FABP5 MOGAT1 PLAAT1 NCOR2 MED23 LHB FITM1 PI4K2A SLC44A4 MTMR14 ABCC3 FABP2 SPTSSA PCTP SLC44A1 MFSD2A PLA2G2F ACADS FAR2 PI4KA PPP1CA ALPI LCLAT1 TECRL SLC51A GBA1 PCCA STARD6 RAB4A FIG4 THEM4 CHPT1 ESYT2 ANGPTL4 MED16 TAFAZZIN HACD3 PIP4K2C ME1 BCHE HSD17B3 ALOX12 MMAA UGT1A9 PLA2G1B GK3 PCYT1A SGPL1 ARF3 SMARCD3 SGPP1 MTMR12 PLEKHA1 MED19 PHOSPHO1 MED21 AKR1B1 NUDT7 ACBD6 FAM120B CYP17A1 MED8 AGK ARSF TIPE1 ACOT6 STARD10 PIK3R6 TSPO PLA2G4E SACM1L MMUT ACSM6 GDPD3 PTDSS1 HADHB HADH PLD4 ALOX15B ACOT13 DGAT2 SLC10A2 CDK19 GRHL1 SELENOI CYP4B1 FADS2 SMPD3 TNFAIP8 ACSL3 CYP4F3 ELOVL2 CSNK2A1 GDPD1 PLA2G6 PIK3C2A TSPOAP1 GPD2 AACS LBR TBL1X EBP HSD17B1 GK2 SLC27A1 CYP4A22 PRKACA ACER3 GGT1 SP1 FADS1 TGS1 SCD OLAH ARSI PLEKHA2 PNPLA6 MED31 MID1IP1 MBTPS2 RXRA ACADVL NSDHL IDI1 HACL1 ALB PPARGC1B GM2A PITPNM1 PLIN2 MED17 ACOXL KPNB1 ACSS3 HSD3B2 CYP4A11 HACD2 CDK8 MBOAT7 ABCD1 MED9 MTMR7 PLD1 PLA2G4F AGPS HEXB MIGA2 FDX2 FDFT1 MSMO1 PCCB INPP5E NR1H3 ACADL CYP7A1 SLCO1A2 INSIG2 CCNC ACOX1 POMC ENPP7 HMGCS2 AKR1C1 GDE1 GC ESYT1 OCRL ENPP6 ELOVL3 FAAH2 PIK3R1 DDHD1 OXCT2 MED30 ELOVL4 ACAT1 ACAT2 SCD5 NEU3 LPCAT1 SLC44A2 OXCT1 VAPA PTPMT1 MOGAT3 SAMD8 CERS5 CPTP FABP4 FABP7 GPD1 ACSBG2 SLC27A3 DECR2 PPP1CC CUBN PRKD1 CYP1A1 LPCAT3 PTGR2 AGPAT4 OSBPL7 CLOCK RXRB PLA2G2D PPARG THRSP MED10 PIP4P1 OSBPL3 FASN PIK3CG FITM2 PPM1L MECR NCOA6 CIDEA PNPLA3 MED25 PIP4K2A LPCAT4 DHCR7 PIAS4 PLPP2 PLA2G12A BDH1 GLIPR1 HSD17B8 PNPLA4 CROT ECHS1 ELOVL6 PIK3R2 PLEKHA6 ARF1 SMPD1 PTEN LTA4H GPAM MCAT NCOA1 SREBF2 SIN3B ESYT3 PRKACB STARD4 PITPNM2 ACOT8 DHRS7B OSBPL10 STS NEU4 CYP46A1 SPTLC3 PLA2G2E PEMT CTSA UGCG RUFY1 SGMS1 NPAS2 CYP3A4 HSD17B7 STARD3 SEC23A CYP19A1 CPNE7 ACSL5 CSNK2B ACOT2 PIK3R4 DPEP3 HAO2 GPX2 ARSB ACACA CSNK2A2 LPIN1 PPARA EPHX2 OSBPL8 MED13 HSD17B4 PIK3C2G ACHE ESRRA CYP7B1 ACSL4 PIK3C2B SPHK1 GPCPD1 BMAL1 NFYB INPP4B AGPAT5 ALOX15 MIGA1 TMEM86B MED28 ALDH3B2 GK CYP39A1 PECR ELOVL1 SMPD4 CYP27B1 EP300 ASAH1 PIKFYVE PIK3CA PIK3R5 GPAT4 CPNE6 ACP6 FAR1 HSD11B2 CYP4F22 PLD6 SRD5A2 INPPL1 CYP2C8 PISD CERS6 ACAA1 ACOT11 TM7SF2 INSIG1 GPS2 PON3 PTGS1 TBL1XR1 ETNPPL SPHK2 ARNT PLA2R1 MED26 EHHADH HMGCR GPAT3 GGPS1 NCOA2 ARSK SPTLC1 ALOX5AP HSD11B1 CERS1 AGPAT2 SQLE CERS3 PTGES TECR ACOX2 ABCB11 CYP2D6 CPT2 TRIB3 INPP5J HMGCS1 PPARGC1A SBF2 OSBPL5 PLPP3 CPNE1 ARSL INPP5F CYP4F2 SPTLC2 ACAD11 CPT1A DPEP1 SBF1 PLA2G4D SLC25A1 CHKB PPP1CB SLC27A2 LPIN3 THRAP3 GLTP CDS2 PHYH APOA1 PLD3 SEC24B DPEP2 NDUFAB1 SULT2A1 LIPI DGAT1 CYP27A1 PNPLA7 PLEKHA5 LSS HSD17B14 CREBBP ACBD7 INPP5K PTDSS2 PLAAT2 GGT5 MBTPS1 NR1H2 PPT2 CYP2J2 OSBP SPTSSB SLC44A5 CYP2C19 PMVK NEU1 MED6 FDPS ACSL1 LPCAT2 MGLL PRKD2 NCOR1 GPX1 MED11 ACOT4 AKR1C4 ACAD10 PIK3R3 DDHD2 CERK SCP2 SAR1B NEU2 PLAAT4 HACD1 THEM5 ECI1 MTF1 MED14 PLA2G15 ABCC1 PRKAA2 SEC24D HSD17B11 LIPH TBXAS1 OSBPL6 PI4KB CERT1 B4GALNT1 SC5D HACD4 HSD17B12 MED22 GSTM4 FDXR HSD17B2 DHCR24 GDPD5 PIP4K2B AKR1B15 SLC10A1 LPIN2 ANKRD1 STARD5 MTMR8 PCYT1B PPARD CEPT1 CAV1 STARD3NL CARM1 CPT1B FABP6 ARSD PLA2G10 PITPNM3 TXNRD1 ORMDL2 GLB1L PLAAT5 LTC4S ORMDL1 SLCO1B1 HPGDS MED24 CYP4F8 PNPLA5 MTMR1 NFYC HSD3B7 OSBPL2 ALDH3B1 PTGIS G0S2 PRXL2B ARV1 GNPAT SERPINA6 FAAH SLC44A3 HILPDA PTGDS MED7 HPGD ACOT9 MTMR6 FABP9 SEC24A APOA2 ALDH3A2 PTPN13 CYP51A1 CYP2R1 PLA2G4A CH25H ABHD3 AGPAT1 SEC24C ECI2 ACBD5 CYP8B1 PLA2G4B CRAT NFYA ALAS1 NR1D1 PLA2G3 MED29 PLAAT3 ETNK1 MVD AMACR HEXA MTMR2 MORC2 ARSJ ACOT7 LPGAT1 MED1 CDIPT MLYCD SLCO1B3 CBR1 SLC27A5 PON1 NRF1 SGPP2 TNFRSF21 FDX1 ORMDL3 PLA1A ABHD5 AKR1C3 PGS1 AGT RORA SCAP HSD17B13 CYP2U1 PLIN3 PLA2G5 PLEKHA3 SLC25A17 DBI GLA ACOT1 SIN3A RAB5A ASAH2 PLPP6 PLA2G2A PLA2G4C CYP4F11 MTM1 ARSG MED13L PIK3CB CIDEC MOGAT2 DEGS1 CRLS1 ALOXE3 NUDT19 SRD5A1 MED27 SLC25A20 PLB1 INPP4A BAAT CYP11B2 ARSA SUMF2 CHAT TPTE2 ACOX3 ACACB AWAT2 GBA2 RGL1 FABP12 MED15 SMPD2 HTD2 CYP1A2 ACSF2 AGMO ACSM3 TIPE2 GLB1 ACLY PITPNB ACAA2 PI4K2B HDAC3 DECR1 MED20 PLIN1 PLD2 CERS4 SLC51B PNPLA8 HSD3B1 ELOVL5 PTGS2 SGMS2 CYP24A1 MAPKAPK2 PLEKHA8 PLEKHA4 INPP5D FABP3 RAB14 PIP5K1A LGMN AHR B3GALNT1 ELOVL7 DEGS2 TIPE3 ETNK2 HMGCL MBOAT2 NCOA3 PLPP1 ACSBG1 GALC PIK3CD CYP21A2 AWAT1 FHL2 CGA MED12 PIK3C3 ACBD4 OSBPL9 ALOX5 MVK PON2 VAPB AKR1C2 GPAT2 ACADM SUMF1 NR1H4 TIAM2 SLC22A5 PTGES2 ACSL6 HMGCLL1 BMX ACSF3 LIPE PNPLA2 PIP5K1C UBE2I PRKAG2 GPD1L ARNT2 SUMO2 CHKA CYP1B1 ALOX12B CPNE3 ABCB4 KDSR CERS2 CYP11B1 MED4 OSBPL1A ACOT12 CYP2C9 SPNS2 BDH2 LDLRAP1 PRKAB2 FABP1 CDS1 GPX4 PTGES3 PRKACG AKR1D1 CBR4 PEX11A PLBD1 CHD9 ABHD4 ACER1 STAR RAN HELZ2
Column: Table_1.xlsx-Sheet1-REACTOME_METABOLISM_OF_LIPIDS

Genes (177): CYP1A2 ACLY ACSL5 PTGES PHYH HACL1 ACAD10 ACACA MORC2 CYP8B1 ACSL1 CYP2J2 THEM5 PTGDS ACOT9 PRKAA2 CYP1B1 ACOT13 GGT5 CYP1A1 PLA2G4A PRXL2B SLC25A17 PCCB ACOX1 HTD2 PTGR1 MCAT MMUT ELOVL2 CPT1B ACOT2 HACD2 CBR4 OLAH ELOVL3 ELOVL7 ELOVL1 SCD5 PRKAG2 HSD17B3 ACAA2 ACOT8 THEM4 CYP2U1 CYP4A11 FASN ACOXL ACACB EHHADH GPX1 PPARD PTGS1 ACOX3 SLC25A1 ELOVL5 ACBD7 CYP4F8 MLYCD ELOVL6 AWAT1 CYP4B1 CPT2 ECI2 HACD1 FADS2 CYP4F22 ALOX15 ALOX15B GPX2 ACSM3 DPEP2 NDUFAB1 PTGES2 PRKAB2 ECHS1 TBXAS1 CYP4F11 ACSBG1 ACOX2 ALOX12B MAPKAPK2 FAAH2 PCTP HADHA ACOT12 ACSF3 MID1IP1 LTC4S HADH ACADM TECRL PPT1 PON3 HACD4 CROT CYP4A22 DBI SLC25A20 AMACR PON1 ACOT6 GGT1 ACADL RXRA ACAD11 PTGS2 PTGR2 DECR2 ACOT1 HAO2 CYP2C19 DPEP3 DECR1 SCD EPHX2 ALOXE3 PECR ACBD5 ACSL4 CYP4F3 GPX4 HSD17B4 CPT1A CBR1 CYP2C9 ALDH3A2 PTGES3 ABCC1 ACOT4 ELOVL4 FAAH ACSBG2 ACAA1 ACADVL THRSP SLC27A2 NUDT19 ACSF2 ALOX5AP CRAT MMAA FADS1 PON2 ACSL6 ACADS TECR ACOT7 SLC27A3 LTA4H ACBD6 ALOX5 HADHB HPGDS PPT2 ABCD1 PCCA ACBD4 AKR1C3 DPEP1 SCP2 HSD17B8 HSD17B12 HPGD ACOT11 ECI1 NUDT7 MECR PTGIS ACSM6 CYP4F2 HACD3 MCEE SLC22A5 ALOX12 CYP2C8 ACSL3
Column: Table_1.xlsx-Sheet1-REACTOME_FATTY_ACID_METABOLISM

Genes (154): NCOA2 ACACA ELOVL6 HSD3B1 KPNB1 GPAM PLPP6 SC5D SREBF1 GC SRD5A1 HELZ2 CYP7B1 ALB OSBPL9 HSD11B2 STARD4 IDI2 DHCR24 HSD17B4 SLC10A2 PIAS4 SCD CYP46A1 LSS CGA CARM1 FDFT1 ABCB11 BAAT SEC24D VDR NFYA ACOT8 SERPINA6 HMGCS1 FDX2 HSD17B14 SREBF2 SEC24C CYP24A1 AKR1C1 AKR1B1 PPARA LRP2 ACACB HSD17B12 CYP11B2 SLCO1B3 AKR1C2 TSPOAP1 TGS1 LBR MBTPS1 NFYB SMARCD3 HSD17B2 NFYC TM7SF2 OSBPL1A HSD17B1 FDX1 HMGCR CH25H DHCR7 STARD5 SUMO2 SEC23A MVD RAN HSD17B3 STARD3 OSBPL3 CYP7A1 OSBPL2 LGMN AKR1C4 SRD5A2 SEC24B NCOA6 LDLRAP1 FASN HSD17B11 TBL1XR1 CYP11A1 HSD11B1 CYP17A1 SLC27A2 FDPS POMC OSBP SQLE MSMO1 NR1H4 LHB FDXR AKR1B15 RXRA MBTPS2 ARV1 ACOX2 SLC51A SRD5A3 AKR1C3 CYP27B1 SLCO1A2 CUBN TBL1X CYP2R1 CYP21A2 INSIG1 CYP51A1 STARD6 FABP6 SAR1B CYP19A1 CHD9 ACAT2 CYP8B1 STARD3NL SLC10A1 CYP27A1 SEC24A HSD3B7 IDI1 GGPS1 SCAP AMACR SP1 PTGIS UBE2I PMVK AKR1D1 SLCO1B1 HSD3B2 ABCC3 INSIG2 OSBPL7 NSDHL CYP39A1 HSD17B7 SCP2 CYP11B1 STAR MED1 NCOA1 EBP SLC51B CREBBP MVK TSPO MTF1 SLC27A5 OSBPL6
Column: Table_1.xlsx-Sheet1-REACTOME_METABOLISM_OF_STEROIDS

Genes (42): CPT1B ALDH2 ECI1 ALDH7A1 ACSL6 ACOX3 ACAT1 CPT2 ACOX1 ADH1A ACAT2 CYP4A22 CPT1A HADHB ALDH1B1 HADHA ACADS CYP4A11 ACAA2 ADH4 EHHADH ALDH9A1 ACADSB ADH1C ACADM ADH1B CPT1C ACAA1 ADH6 GCDH ADH7 ECI2 HADH ALDH3A2 ACSL3 ACSL4 ACSL1 ACADVL ADH5 ECHS1 ACADL ACSL5
Column: Table_1.xlsx-Sheet1-KEGG_FATTY_ACID_METABOLISM

Genes (49): PNPLA3 GPAT3 GK2 PLPP1 GLA GPAT2 AWAT2 AGPAT4 AKR1B1 AGPAT2 PLPP2 GPAT4 TKFC ALDH1B1 LCLAT1 PLPP3 DGKD CEL PNLIPRP1 LIPC ALDH2 MBOAT2 AKR1A1 PNLIP DGAT1 LIPG DGKA DGAT2 ALDH9A1 AGK PNLIPRP2 AGPAT3 GPAM DGKH DGKQ DGKI DGKB DGKZ GK AGPAT1 LPL DGKE MGLL MBOAT1 GLYCTK DGKG LIPF ALDH3A2 ALDH7A1
Column: Table_1.xlsx-Sheet1-KEGG_GLYCEROLIPID_METABOLISM

Genes (77): DGKE LPCAT3 ETNK2 GPAM PLA2G1B PLA2G4E LYPLA1 MBOAT1 DGKZ PLA2G12A CHPT1 PLA2G5 DGKB PLD1 CDS1 LPCAT2 CHKB AGPAT2 GPD2 PHOSPHO1 DGKH GPAT3 DGKI CHAT PCYT1B PLA2G15 DGKD AGPAT1 LPGAT1 DGKG PISD LPCAT4 PLA2G3 LCAT GPD1L PLA2G2F PTDSS2 PLA2G12B ACHE PGS1 LPCAT1 PLPP3 DGKA PEMT CRLS1 GPD1 CDS2 PLPP2 ETNK1 PCYT2 PLPP1 LYPLA2 PLA2G6 TAFAZZIN ADPRM GPAT4 CHKA PLA2G4B AGPAT3 GNPAT PLA2G4A AGPAT4 MBOAT7 PTDSS1 PLA2G2E CDIPT PLA2G2D PCYT1A PLD2 PLA2G10 MBOAT2 DGKQ PLA2G2A LCLAT1 PLA2G2C GPAT2 JMJD7-PLA2G4B
Column: Table_1.xlsx-Sheet1-KEGG_GLYCEROPHOSPHOLIPID_METABOLISM

Genes (39): GAL3ST1 ARSA PLPP1 SGPP2 DEGS1 SPHK1 PLPP2 PLPP3 NEU4 ACER2 SMPD1 SMPD2 NEU3 GBA1 SMPD3 UGT8 ASAH2 SGPL1 GLB1 ASAH1 SPHK2 SPTLC1 B4GALT6 NEU1 SGMS1 SGMS2 NEU2 UGCG SGPP1 ENPP7 ACER1 SMPD4 KDSR GALC SPTLC2 DEGS2 ACER3 CERK GLA
Column: Table_1.xlsx-Sheet1-KEGG_SPHINGOLIPID_METABOLISM

Genes (45): SMPD1 CPTP ARSJ ASAH2 CTSA GLB1L ARSH ARSA PSAP SMPD4 CERK GBA2 SMPD3 SUMF1 GALC ARSG ESYT1 GBA1 UGT8 ARSD ESYT3 GLB1 SMPD2 GLTP UGCG NEU3 ASAH1 B4GALNT1 ESYT2 NEU1 STS ARSI ENPP7 GLA ARSF NEU4 NEU2 HEXA ARSB B3GALNT1 GM2A HEXB ARSK ARSL SUMF2
Column: Table_1.xlsx-Sheet1-REACTOME_GLYCOSPHINGOLIPID_METABOLISM

Genes (90): ALDH3B2 SGMS2 PRKD3 ARSF SPHK1 ALDH3B1 SPHK2 SGMS1 B3GALNT1 ACER3 DEGS1 SMPD2 SPNS2 ASAH1 GM2A SPTLC2 GBA2 SPTSSB CERS3 OSBP ORMDL2 GLB1L ARSI CERK SGPL1 ARSD PSAP NEU4 VAPA ASAH2 CERS1 GLB1 SGPP2 GALC ARSB PPM1L CTSA PRKD1 CPTP B4GALNT1 ARSH ALDH3A2 GLA SPTLC3 PRKD2 ENPP7 SUMF2 UGT8 SMPD4 SPTSSA NEU2 ORMDL1 CERS5 ARSJ ESYT2 CERS6 PLPP2 VAPB CERS4 SMPD1 SGPP1 SAMD8 ARSA ESYT1 ACER2 ACER1 GLTP FA2H NEU3 PLPP3 ARSG ARSL ESYT3 CERT1 PLPP1 CSNK1G2 DEGS2 CERS2 STS ARSK SUMF1 GBA1 HEXB NEU1 KDSR HEXA SMPD3 UGCG SPTLC1 ORMDL3
Column: Table_1.xlsx-Sheet1-REACTOME_SPHINGOLIPID_METABOLISM

Genes (29): PRKAG2 PRKACB PRKAG3 PNPLA2 PRKAA1 PRKAR1B ACSBG1 AKT2 BCKDHA PLIN1 PRKACG PDHA1 ACSS2 ACLY HILPDA PRKAR2B LIPE PRKAB1 PRKAG1 ACACA PRKAB2 AKT3 PRKAR2A ABHD5 AKT1 FASN PRKACA PRKAA2 PRKAR1A
Column: Table_1.xlsx-Sheet1-WP_LIPID_METABOLISM_PATHWAY

Genes (211): PISD PCYT2 VAC14 GPAT2 SACM1L PIP5K1A INPPL1 DDHD2 MTMR6 CSNK2A2 PTEN PLD3 PTDSS1 PLA2G2F CPNE1 PLEKHA2 AGPAT1 ACHE DGAT2L6 PLEKHA1 HADHB MTMR7 DGAT2 PLA2G1B OSBPL8 GNPAT PIP5K1B CPNE6 PLEKHA3 INPP4A PGS1 LPCAT3 LIPI MTMR9 GPCPD1 CHAT LPIN2 PITPNM1 MBOAT2 ARF3 ARF1 GDPD5 ENPP6 PIK3CD CDS2 PLEKHA4 PIP4P1 INPP5J SBF1 PLA2G2E GDE1 DGAT1 MTMR3 PI4KA PITPNM2 PIK3R3 PCYT1A TPTE2 PI4K2A PTDSS2 TIPE3 PLD2 AWAT2 PNPLA6 STARD7 PLAAT4 PITPNB PLA2G4F SLC44A2 INPP5K PHOSPHO1 MTMR12 PLA2G4C TNFAIP8 CPNE7 BMX PI4KB PLAAT2 LPCAT2 MTMR8 ETNK1 GPAT4 PLD4 SLC44A4 GDPD3 LPCAT4 PLA2G5 TPTE DDHD1 PLA2G2A LPIN1 ABHD3 PLEKHA5 PTPMT1 MGLL PLD6 PIP4K2B PCYT1B RUFY1 CHKB GPAM TAFAZZIN LPGAT1 MTM1 CDS1 PIK3CA PLA2G12A OSBPL10 LPIN3 PIP4K2C ETNPPL AGPAT3 PIK3CB PIP4K2A PIK3R2 PLD1 PNPLA2 MIGA1 HADHA MTMR4 MBOAT7 PLA2G4D LCLAT1 GPD1L BCHE PLAAT1 PLA2G2D PLBD1 PIK3C2B PLA1A PIK3R6 PNPLA7 PLA2G3 PI4K2B PCTP PIP5K1C PLA2G10 RAB4A CRLS1 INPP5E ABHD4 PLEKHA6 MTMR1 SELENOI PLEKHA8 LIPH PEMT SLC44A1 MBOAT1 INPP4B ACP6 AGPAT5 CPNE3 SYNJ1 PLA2G4B AGPAT4 CHKA INPP5F SLC44A3 RAB14 PLAAT3 ALPI OSBPL5 AGK TIPE1 PIK3R4 PLB1 PLA2G4A GPAT3 PITPNM3 PLA2G6 PLA2R1 FIG4 CSNK2B SBF2 PIK3C2G PLA2G15 AGPAT2 CEPT1 PIK3R5 ETNK2 PNPLA8 LPCAT1 RAB5A PIK3R1 PIKFYVE STARD10 GPD1 MTMR10 MTMR2 CSNK2A1 PLA2G4E CDIPT SLC44A5 SYNJ2 GDPD1 PIK3C2A OCRL PIK3C3 GPD2 TIPE2 PNPLA3 PIK3CG PTPN13 INPP5D MFSD2A MIGA2 CHPT1 TMEM86B PLAAT5 MTMR14
Column: Table_1.xlsx-Sheet1-REACTOME_PHOSPHOLIPID_METABOLISM

Genes (10): ACAT1 ACSS3 HMGCS2 BDH1 BDH2 HMGCLL1 AACS OXCT2 HMGCL OXCT1
Column: Table_1.xlsx-Sheet1-REACTOME_KETONE_BODY_METABOLISM

Genes (894): FITM2 ACLY OSBPL8 PLA2G4B GAPDHS ACSM3 PLPP3 OSBPL1A INPP5E OXCT2 ABHD4 CERK MID1IP1 HSD17B2 TXNRD1 STARD4 PCTP SULT2A1 SDHC PIK3R5 ARF1 TM7SF2 GLYCTK MIX23 PNPLA6 SGPP2 ESYT1 THRAP3 UROD BMX TPTE2 CYP4A11 PCYT1B HSD17B11 CERS4 IDI1 SLCO1B3 MED29 PMVK ACOT12 PON3 ORMDL1 ACACB PTGR2 GSTM4 S100A10 MTMR8 MIGA2 PRKAA1 LGALS1 DHCR24 LPCAT4 MED13 BCKDHA ELOVL1 FIG4 NSDHL CPNE7 ASAH2 HSD17B14 HSD17B7 LDHA HSD17B13 PLA2G2C PLA2G2A ACO2 ALDH3A2 CDS1 CYP11B1 OCRL MIF ARSK PRXL2B MED19 PPM1L CHKB SUCLG2 GAL3ST1 PIP4K2B FABP6 ACOT11 HSD17B10 APOA1 ASAH1 ALDH3B1 HEXA PRKAR2B PLB1 FHL2 FAAH2 CYP4F11 RAB5A PRKD1 GABARAPL1 CA6 SLC44A4 ACER2 ACADVL MMUT MMAA ACAA1 MED31 SPHK2 TDO2 NCAPH2 OSBPL3 DGKH PPARGC1B CSNK2B PNPLA8 PLPP1 LYPLA1 GBA1 PTGES3 RAB14 GK MTMR1 ELOVL5 SLC44A2 LIPF GPD1L PECR PLIN2 GDE1 CYP4B1 CYP1A1 CYP51A1 SLCO1B1 GPX2 FABP12 FADS2 ALOX15B CYP27B1 TSPOAP1 SPTSSA ME1 MDH2 DGAT2 PLD6 OSBPL6 SBF2 ERP29 SGPL1 SBF1 HAO2 PRKAA2 UGCG PIK3R4 ARSB ADPRM NBN HSD17B12 CPTP GPX1 PIK3CB HPGD ACSM6 PRKACB SACM1L RDH11 IDI2 SPNS2 SMPD1 HACD2 PRKAB1 CBR1 AWAT2 VAPB PLA2G15 LGMN GPD1 ACOX3 SEC24B ARSJ ENPP6 SYNJ2 LSS CYP46A1 PLA2G5 ALAD GC FAM120B CYP4F3 CYP21A2 SRD5A1 CBR4 MED25 ALAS1 CYP2C9 PNPLA5 ACOXL AGK RGL1 HILPDA CDIPT SERINC1 CYP4F22 DGKI SPHK1 SEC24A CGA SP1 ANKRD1 STARD3 SREBF1 EBP NCOR2 JMJD7-PLA2G4B ABCC1 BLVRA TGS1 AHR PTGR1 OSBPL2 MED11 SLC22A5 AACS NCOR1 PIP4K2C SLC10A1 ACSF2 TIPE2 RAN HCCS SIN3B PIK3CD ALOX5 AKR1D1 ARV1 PPP1CB MED30 MED26 ACSL1 PIK3C2G PTGIS MED12 CERS6 NUDT7 BDH2 PLAAT4 SLC27A3 LCLAT1 MED20 CYP8B1 DGKD SC5D ACSBG2 STARD10 HEXB MECR PDHB FDX2 NPAS2 MBOAT1 RDH16 PCYT2 PLA2G12B CSNK1G2 ACAT2 MDH1 CPT1A CRAT EPHX2 PTPRG GDPD5 HSP90AA1 CARM1 VDR ALDH3B2 HSD17B4 CA2 ALDH9A1 MED27 ACAA2 INMT ACAD11 CERT1 LPIN2 PON2 CYP1A2 PPARG ARSG DGAT2L6 SEC24C PTDSS1 PHOSPHO1 BPHL GLA MED23 ALOX5AP HSD3B1 ARSH MED18 CDS2 PITPNB CRLS1 PLEKHA4 ENO2 INPP4B PLEKHA3 MED10 ACACA ADH6 TPTE ACAT1 VAC14 PLIN1 TNFAIP8 TIPE3 PGS1 AKR1C2 CPNE3 MBTPS2 PLEKHA1 AGMO MAOA FAR2 SPTLC1 NCOA6 SREBF2 ARSD MED15 ACHE INPP5K OLAH CREBBP SLC25A1 HACD1 GNPAT FAR1 HPGDS ACBD6 PLA2G2F DGKZ ACOX2 LPIN1 PLA2G6 FABP3 SLC27A1 GLB1L MED17 SMARCD3 FABP9 GGT5 RAB4A SLC44A3 YWHAH CYP27A1 MOGAT3 NFYC ACSL5 CYP7B1 GPD2 ACADS HIBCH MOGAT2 DGKA POMC CYP2D6 EPHX1 CHKA CIDEA PLA2R1 NFYA LTC4S CYP2J2 MED4 BMAL1 ARSI ORMDL3 ACOT13 ACSL4 NRF1 CYP1B1 CH25H PPARA PLAAT3 DPEP3 TRIB3 PISD PLAAT1 ETNK2 SCD PCCA D2HGDH CIDEC PLA2G1B CERS1 ENO3 ECHS1 AGPAT2 AKT2 CUBN PPT1 AKR1C1 SIN3A LIPI ECI2 HADHB PNPLA2 LRP2 PTS UGDH SCD5 INPP4A PIK3C2B UGT8 SLC25A17 LIPG ACSL3 ABCC3 MED1 FA2H MOGAT1 PLA2G2D STAR B3GALNT1 PSAP PLPP6 TECRL PIK3R6 PON1 OSBPL5 HMGCR PRKACA MORC2 ELOVL6 MED7 CPOX PLA2G4C RUFY1 CYP2E1 THRSP TIAM2 SEC24D SPTLC2 SERPINA6 LIPH ECH1 PIK3CA VAPA PNPLA3 PPP1CC PLA2G4D SMPD4 LDLRAP1 LTA4H AOC3 ABCD1 HELZ2 GRHPR MFSD2A FABP5 STS ALDH2 GLTP PIK3R3 PIP5K1C PTEN MED9 PTGDS PLA2G12A HSD17B3 MTMR4 B4GALT6 NEU1 LIPE ARSL DPEP1 NR1H3 ACADSB GGPS1 ACER1 DPEP2 AGPAT1 PLD2 ALDH7A1 ESYT2 PIAS4 LPCAT3 TKFC GPAT4 ACP6 MVD INPP5D PTPN13 ADH1A BMPR1B NEU2 THEM4 MTMR3 GPAM TAFAZZIN AMACR ACBD4 PDHA1 ANGPTL4 MBTPS1 ENPP7 HSD17B1 DLD MED28 ADH5 OSBPL10 PIK3C2A FABP2 PTGS2 GK3 TIPE1 CPT1C ADH7 AKR1C4 CCNC DHCR7 TBL1XR1 PITPNM3 DGKB MBOAT7 ALOX12B AGPAT5 MTMR2 PRKAG1 CPNE1 CYP24A1 GLUL PCYT1A GDPD1 ACOT6 PRKD3 CAV1 ELOVL3 SDHA GSTZ1 KMT5A SYNJ1 PIK3R1 CPT2 PSME1 AGT ADIPOR2 PRKD2 PIP4P1 AWAT1 NCOA1 FASN CHPT1 PTGES AKR1B1 VNN1 PLAAT2 GLIPR1 TP53INP2 MLYCD NEU4 LYPLA2 EHHADH RAP1GDS1 PLAAT5 OSBP APOA2 CYP2C19 DGKQ PITPNM2 BCHE PEMT ESRRA CERS5 B4GALNT1 PIK3CG ELOVL4 GBA2 SLC25A20 UBE2I IDH3B LPCAT2 ABCB11 METAP1 PPT2 ACSL6 PLA2G3 DHRS7B PHYH GPX4 GAD2 ESYT3 SLC44A1 AKR1B15 SEC23A SUCLG1 ACADM ACOT9 NR1H4 SMS ACER3 HMGCS2 PNLIP PPARD AGPS FMO1 ABHD5 ARSF SDHD FABP7 MED22 ACSS3 ACOT4 INPP5F SUCLA2 ACOT7 PTPMT1 PRDX6 BCKDHB AUH STARD3NL SGMS1 PRKACG OSBPL7 FDX1 DDHD1 PRKAR2A ALDH1A1 MGLL PIP4K2A MED14 ACOT8 SUMO2 GDPD3 DBI FDXR PTGES2 FDFT1 STARD7 PLD4 SUMF2 MTMR14 FDPS PI4K2A PNPLA7 MTM1 FITM1 CPNE6 SLC44A5 SELENOI NEU3 MED13L LBR HSDL2 CYP11B2 CYP4F8 IDH3G MED8 CYP4A22 MED24 OXCT1 SGMS2 NR1D1 OSTC TECR PLA2G4A LPL PRKAR1B PLD1 DGKG PRKAB2 CYP39A1 GGT1 CPT1B HSD3B7 HDAC3 IDH1 REEP6 NCOA3 HMGCLL1 SAR1B PITPNM1 PCBD1 NDUFAB1 INSIG1 GK2 G0S2 ELOVL7 ALPI CYP2U1 AKR1C3 PLA1A SRD5A3 MTMR6 SCP2 NCOA2 STARD6 PIKFYVE PRKAR1A ODC1 HMGCS1 CA4 SLCO1A2 SMPD3 H2AZ1 ARNT2 PI4K2B SCAP AKR1A1 MBOAT2 RETSAT MAPKAPK2 PLD3 SPTSSB CDK8 ACSF3 THEM5 GALC HMGCL ACBD5 PI4KA OSBPL9 ACOT1 MTMR7 SLC10A2 PNPLA4 CYP2C8 ABCA1 ADH1B CRYZ PLA2G4F FAAH HSD11B2 MSMO1 MTMR10 DECR2 UGT1A9 ALDH1B1 HTD2 BDH1 ARSA TNFRSF21 CTSA SGPP1 PLEKHA5 DGKE SLC51B ECI1 UBE2L6 CYP11A1 HACD3 PPARGC1A ABHD3 HSD11B1 LPGAT1 CYP19A1 PRKAG3 NUDT19 GPS2 CERS3 ALOXE3 PLIN3 ARNT DEGS1 CEL ALDH3A1 PCCB CHD9 DGAT1 PNLIPRP2 AKT3 ADH1C ACBD7 PLA2G10 PLEKHA6 GPAT2 SQLE MTMR12 GM2A PLEKHA8 SLC51A CYP3A4 HSD3B2 LHB CYP7A1 HADHA UROS TMEM86B AGPAT3 GLB1 NFYB ACSS2 TSPO PIK3R2 NR1H2 INPPL1 GRHL1 MED6 ETNPPL FABP4 SRD5A2 PIP5K1A HACL1 SAMD8 HSPH1 ALOX12 AGPAT4 PPP1CA CHAT INSIG2 SPTLC3 SLC27A2 PLEKHA2 KPNB1 ACSS1 ACADL MCEE RXRB CDK19 DLST ADH4 ALB HACD4 SMPD2 TBL1X DECR1 AKT1 CERS2 MCAT ABCB4 FADS1 SLC27A5 ACAD10 LPCAT1 RXRA ACOT2 APOA5 ARF3 SUMF1 ALDOA PLPP2 DEGS2 ALOX15 PLA2G2E PNLIPRP1 CYP4F2 HSD17B8 CD1D MVK PRKAG2 CEPT1 MTF1 LPIN3 PTGS1 DDHD2 PLBD1 LCAT PLA2G4E CSNK2A1 GCDH CROT ACSBG1 CYP2R1 GPCPD1 PTDSS2 CD36 AADAT EP300 FH MED16 HADH PIK3C3 IL4I1 RORA PI4KB TBXAS1 CLOCK ELOVL2 CBR3 INPP5J MED21 PEX11A BAAT KDSR PIP5K1B ETFDH APEX1 NTHL1 CYP17A1 ORMDL2 STARD5 ETNK1 ACOX1 FABP1 GPAT3 CSNK2A2 MTMR9 ADSL AQP7 LIPC MIGA1
Column: Table_1.xlsx-Sheet3-lipid_related_gene

Paper: PMC10864593
